Gene lists read by software from the paper's tables and supplementary files (Rummagene). Names were converted to human gene symbols, whatever the organism studied; row order is not kept.

Genes (358): AASS, ABCC11, ACACB, ACAD8, AFDN, AFG2B, AGR2, AK8, AKAP13, ANGPTL4, ANKRD23, ANTXR1, AP1S1, AQP12A, ARHGAP18, ARHGAP32, ARIH1, ARL17A, ASB10, ASB16, ATP8B1, AVPR1B, BAG2, BARX2, BAX, BCL10, BEST1, BHMT, BIN3, BTNL8, C19orf84, C1QTNF2, C20orf202, C20orf203, C2orf72, CA14, CACNG6, CAPN3, CC2D2B, CCDC126, CCDC13, CCDC163, CCDC22, CCDC80, CCNP, CCR5, CD3E, CD83, CD84, CDKN1C, CDKN2B, CFAP221, CFD, CHAF1A, CHI3L1, CLEC1A, CNR2, COL16A1, COL9A3, COPG2, CPM, CRKL, CTAGE15, CTSS, CYP27C1, CYP4F11, DAPP1, DEFB106A, DEFB118, DFFB, DGKK, DGLUCY, DHTKD1, DHX37, DIRAS3, DISC1, DKK3, DNAAF5, DNAJC5B, DNLZ, DPP6, DPT, DUSP4, DYNLT2, EFHC1, EGFR, EMILIN3, ERC1, ERC2, ERGIC2, ERP27, EVA1B, EVA1C, EXOC3L2, FAABTP, FAHD1, FAM186B, FAM78B, FBXL18, FHOD3, FIZ1, FLVCR1, FMO2, FMO3, FMO4, FOXC1, FOXN3, FSCN3, FYB1, FYCO1, FZD3, GALR3, GAMT, GGA1, GJB4, GJD2, GLIS3, GLMP, GLRA2, GNAL, GNL3L, GOLGA6L1, GPR52, GRID1, GRPR, GTF2H4, H3C8, HAPLN1, HBD, HBG1, HBP1, HDGFL1, HHAT, HLX, HNF1B, HNF4A, HPX, HSD17B1, HSPB6, IDS, IFNA1, IFNA17, IL6ST, IRX1, JCAD, KCNS1, KCTD20, KIDINS220, KIF9, KIR2DL5A, KIR2DS5, KITLG, KLC3, KLF14, KLHDC7B, KLK4, KMT5A, KRT75, KRT78, KRTAP4-12, KRTAP4-5, KRTAP5-8, KRTAP9-2, KRTAP9-4, KRTAP9-8, LBP, LCE1E, LGALS2, LIMCH1, LLGL1, LMNTD1, LOC102724250, LRRC25, LRRC43, LRRC52, LTC4S, MACF1, MAPK12, MBP, MCM8, MGAT2, MICAL2, MIDN, MIS18A, MRGPRF, MRI1, MS4A2, MSC, MSX1, MT-CO3, MTURN, MYL12A, MYOC, NAP1L5, NAPB, NAV1, NBEAL1, NCAPG, NDC80, NFKBIZ, NLRP1, NMRK1, NMT2, NMUR2, NPHS2, NR2F1, NRTN, NUDT6, NUDT7, ODF2, OPHN1, OR51E1, OR51I1, ORAI2, OSR2, PACS2, PADI1, PAMR1, PANX1, PAPLN, PATJ, PAX8, PDE12, PDGFA, PDGFRL, PEAK1, PERP, PF4, PHACTR4, PIGT, PITHD1, PLA2G2D, PLEK, PLIN5, POM121L12, POU2AF3, PPP1CB, PPP1R14A, PPP2CB, PRB1, PRELP, PRPH, PRSS23, PSAPL1, PTP4A2, PTPRE, PTPRG, RAB3IL1, RAB4B, RARB, RASGEF1A, RBM25, REST, REX1BD, RGS6, RHOQ, RNF157, RNF39, RPL15, RRAD, RTN1, SAMD15, SCAF11, SCD5, SEC62, SELENOO, SEMA5B, SEPTIN1, SERF1A, SERPINA9, SERPINB8, SETD5, SETDB2, SETMAR, SFRP1, SFTA2, SFXN3, SGCE, SH2B2, SHROOM1, SIGIRR, SIRT6, SKAP2, SKI, SLAMF6, SLC19A1, SLC22A25, SLC34A3, SLC35F3, SLC39A5, SLC44A3, SMAD1, SMARCC2, SMOC2, SMPDL3B, SNRNP200, SNRNP48, SNX27, SNX4, SORBS1, SOX10, SOX17, SPAAR, SPATA24, SPATA31D1, SPATA32, SPATS2L, SPRR4, SPTLC1, SRR, SRRT, STAT5B, STOML1, STX11, TAB3, TAC3, TAGAP, TARS3, TAT, TCAIM, TCEAL2, TCL1A, TMEM267, TMEM47, TNNI2, TRIM13, TRIM2, TRIM33, TRIM66, TSR1, TWSG1, UGT1A1, USH1C, UTS2R, VASH1, VWA3A, WBP4, WFDC12, YIPF2, ZFP92, ZHX2, ZMYM5, ZNF165, ZNF169, ZNF227, ZNF26, ZNF281, ZNF3, ZNF45, ZNF512B, ZNF521, ZNF548, ZNF551, ZNF619, ZNF718, ZNF785, ZNF827, ZNF880
Column: SupplementaryFile1.xlsx-black-Symbol

Genes (347): ABCD3, ABHD17B, ACBD3, ADAM9, ADAMTS9, ADGRF4, AGPS, AIDA, ALYREF, AMMECR1, ANLN, APPL2, AQP1, ARF4, ARF6, ARFGEF1, ARFIP1, ARHGAP5, ARL4C, ARL6IP5, ARPC5, ASAH1, ASAP1, ASXL2, ATAD2, ATL2, ATP6V1A, B3GALNT2, B3GNT2, B3GNT5, BEX4, BHLHE40, BICD2, BIRC6, BMAL2, BNIP3, BNIPL, BRCC3, C1S, C1orf56, C4orf33, C5orf22, C5orf24, C8orf44-SGK3, CCDC6, CCNA2, CCNL1, CCT2, CD46, CDC16, CDC42SE2, CDC50A, CDC5L, CDH1, CDH11, CDK8, CDKN3, CEACAM7, CFI, CKAP5, CLCA2, CLDN1, CLDN17, CLIC4, CMAS, CNN3, CNOT7, COBLL1, COG3, COL17A1, COPG1, CPE, CPEB4, CREB1, CREM, CSNK1A1, CTDSPL2, CTNNA1, CTNNB1, CTNND1, CUL4B, CXADR, CYB5B, CYBRD1, DBT, DCTN4, DDX18, DEGS1, DENND4C, DLG1, DNAJB6, DNAJC14, DOP1B, DPYSL3, DSG2, DSG3, ECHDC1, EDEM3, EHF, EIF4A2, EIF4E, EIF5, ELK3, EMCN, EML4, EPB41L2, EPB41L3, EPRS1, ERO1A, ETS1, EXOC5, EZR, F2RL1, FAP, FAR1, FBN1, FBXO38, FBXO9, FERMT2, FH, FHL1, FIGNL1, FKBP5, FRYL, FYRD1, FZD6, G3BP2, GASK1B, GATAD1, GCLC, GDE1, GDI2, GK, GM2A, GNA13, GNG12, GNS, GPBP1L1, GRHL1, GSR, GUF1, HACD3, HAPSTR1, HECTD1, HIPK3, HMGCS1, HNRNPDL, HS6ST2, HSP90AB1, HSPD1, IRF6, ITGB1, ITGB6, JAK1, KCTD3, KDM6A, KLF4, KLF7, KLHL7, KLK13, KMT2E, LAMP1, LAPTM4B, LIAS, LIN7C, LMAN1, LOX, LPIN1, LYRM2, M6PR, MACC1, MAD2L1, MAGOH, MAP3K1, MAPRE1, MATR3, MBNL1, MCC, MCL1, METAP2, MFAP3, MFSD6, MGST1, MINDY2, MOSPD1, MPP7, MPZL2, MSH2, MT1X, MTUS1, MXD1, MYCBP2, NAB1, NADK2, NAMPT, NCK1, NCOA1, NEMF, NIPBL, NPIPA5, NPL, NREP, NSMAF, NUTF2, OCIAD1, PAK2, PAWR, PCNP, PDLIM5, PEX13, PGK1, PGRMC1, PIK3C2A, PIK3CA, PKN2, PPP4R3A, PRPF40A, PRPS1, PRRX1, PRSS12, PSAT1, PSMA3, PSMD10, PTBP3, PTGFR, PTGR1, PTP4A1, QKI, RAB14, RAB1A, RAB3GAP1, RAB5A, RAD21, RAD23B, RANBP2, RASA2, RASSF5, RBBP4, RDX, RFX7, RGS5, RHBDL2, RHEB, RHOA, RHOJ, RIDA, RIOK3, RIT1, RNASE4, RNF146, RNFT1, RPAP3, RPN1, RPRD1A, RRAS2, RRM1, RRN3, RTN3, SACK1B, SAE1, SAFB, SAMD9, SAR1B, SBDS, SCAMP1, SCARB2, SCFD1, SCOC, SCP2, SCYL2, SDC2, SDR9C7, SEC63, SELENOT, SENP7, SGPP1, SKIC3, SLC16A1, SLC30A5, SLC39A6, SLC6A6, SLC9D1, SLFN5, SMC2, SMC4, SNRNP40, SNX13, SNX2, SOCS2, SORT1, SP1, SPAST, SPTBN1, SRPK2, SRSF3, SSB, STAG2, STAT2, STEAP4, STIP1, STK38, STT3A, STX16, SULF1, SYPL1, TAB2, TAF12, TBL1XR1, TFCP2, TGFBR2, THOC6, THRAP3, TIAM1, TMEM14B, TMEM230, TMEM245, TMOD3, TMPRSS11D, TMX1, TNFRSF21, TNFSF10, TOMM22, TPD52, TPR, TTC3, TUG1, UBE4B, UQCRC2, USO1, UTRN, VMP1, VTA1, XPO7, YIPF5, YTHDF3, YWHAH, YWHAZ, ZFR, ZFX, ZFYVE21, ZMAT3, ZNF146, ZNF317, ZNF532, ZNF644, ZNF655, ZWILCH
Column: SupplementaryFile1.xlsx-brown-Symbol

Genes (248): ABHD17A, ACVR1C, ADGRL3, ADIRF, AHDC1, ALDH3A1, ALDOA, ALOX12, ANKHD1, AP2M1, ARHGEF4, ARPC1A, ARPC3, ATP6V0D1, BACC1, BAIAP2, BLOC1S6, C3orf80, C6orf132, CAMSAP3, CAPG, CBLC, CBR1, CCNYL1, CD99, CDA, CDKN2C, CEBPA, CHMP2A, CHSY3, CIB1, CITED4, CKMT1A, CLIC3, CLIC5, CLTB, CNFN, COXFA4L2, CP, CRCT1, CRK, CRNN, CRYAB, CTDSPL, CTSA, DCAF10, DCLK1, DHRS1, DMKN, DRAP1, EDNRA, EEF1D, EGR2, EIF3C, ELMO3, ELOVL1, ELP5, ENO1, EPHB3, EPHB6, EPSTI1, EVPL, FBXO16, FBXO7, FGFBP1, FIS1, FOXQ1, GABRE, GAPDH, GBP6, GIMAP7, GLTP, GLUL, GOLGA2, GP1BB, GPI, GPM6B, GPR15LG, GPX1, GPX3, GSTP1, GUK1, H2AC18, H2BC12L, HERC5, HILPDA, HMGB1, HRAS, HSPA8, HSPB1, ID1, IDH3G, IL17RC, ILF3, IRS1, ITM2A, JMJD7-PLA2G4B, JPT1, JUP, KCTD11, KLK10, KLK11, KLK12, KLK5, KLK7, KLK8, KPNB1, KREMEN1, KRT13, KRT16, KRT18, KRT33A, KRT6B, LAD1, LCN2, LDLR, LGALS3BP, LGALS7, LMNA, LRRC8E, LRRFIP1, LRRK2, LRRN1, LYAR, LYNX1, LYPD5, MAB21L4, MAL, MALL, MAP3K13, MDFIC, METRNL, MGLL, MIF, MRPL37, NAGK, NAPA, NDNF, NDUFA11, NDUFA13, NDUFB7, NDUFS7, NFIL3, NFKBIA, NOL12, NOP16, PCDH18, PCYOX1, PDLIM2, PDZK1IP1, PHLDB3, PHPT1, PI3, PITX1, PKP1, PKP3, PLPP2, PLPP3, PLS1, PLSCR1, PNMA8A, POGK, POLR2J, PPIB, PPIF, PPP1R16A, PRDX5, PRRG4, PRSS27, PRSS3, PRSS8, PRXL2A, PSMC3, PSMD1, RAB25, RACK1, RAPGEFL1, RBBP5, RBM5, RBP1, RHCG, RHOD, RNF126, RPL10A, RPL14, RPL18, RPL27A, RPL29, RPL36, RPL6, RPL8, RPS16, RPS19, RPS3, RPS6, RSL1D1, S100A3, S100A4, S100A7, S100A9, SACK1H, SAMD4A, SATB1, SBSN, SDC1, SDC4, SERBP1, SFN, SH3BGRL3, SLC25A37, SLC25A6, SLC35B3, SLC35E2B, SLC38A1, SLC39A4, SLC6A16, SPOP, SPRR2B, STARD10, STAT1, STXBP3, SULT2B1, SYTL1, TGM1, TGM3, THSD7A, TM7SF2, TMEM54, TMPRSS11E, TMSB10, TP53INP2, TRAPPC2L, TRHDE, TRIM16, TRIM29, TSC22D1, TSPO, UBE2QL1, ULBP2, UPP1, VAMP8, XRCC6, YBX1, ZBED1, ZC3H15, ZMAT1, ZNF426, ZNF514
Column: SupplementaryFile1.xlsx-greenyellow-symbol

Genes (255): ACER3, ADAMTS20, ADI1, AGAP4, AGO3, ALDH1A1, AMFR, ANKRD20A1, ANKRD36B, ANKRD37, ANXA3, APOBEC3A, APOBEC3B, ARC, AREG, ATF3, ATG16L1, ATP1B1, ATP2B1, ATP6V0A4, B4GALT5, BAZ1A, BIRC5, BMP2, BPTF, BST2, CAND1, CAPN14, CARD18, CCDC91, CCL2, CCL20, CCZ1B, CDC42, CDHR1, CDKAL1, CEACAM6, CEP164, CERT1, CKAP4, CLCA4, CLEC2B, CMPK2, CNTNAP2, COCH, COL11A1, COX20, COXFA4L3, CPNE3, CRYBB2, CXCL10, CXCL11, CXCL17, CXCL9, CYP4B1, DAAM1, DDX17, DEFB103A, DEFB104A, DEFB4A, DENND11, DICER1, DKK1, DNAJC12, DNAJC3, DNASE1L3, DSG4, DUOX2, DUSP1, DUSP2, DYNC1LI2, EGR1, EIF1AY, EIF2S3, EIF5B, ELF3, EMP1, ENC1, EYA2, FBXO21, FIBIN, FKBP14, FOS, FOSB, FOSL1, FOXO1, GADD45B, GALNT1, GALNT6, GBP1, GFPT2, GNB4, GON4L, GRAPL, GSTM1, GSTM2, GSTM3, GSTT1, GSTT2, GUCY1A1, GXYLT2, H2AC7, H4C1, HAS2, HBEGF, HELB, HERPUD2, HLA-DQA1, HLA-DRB4, HMBOX1, HNRNPL, HORMAD1, HSPA6, IDO1, IFI44L, IFI6, IFIT1, IFIT3, IGFL1, IL19, IL36A, IL36G, IL6R, ISG15, ISL2, ITPRIPL2, JUN, KCTD12, KDM5D, KRT24, KRT34, KRT4, KRTAP2-3, LGALS3, LIPG, LOC100507221, LRRC37A3, LTF, LY6K, LYZ, MAB21L2, MBD4, MLLT10, MMP10, MOCOS, MRGPRX3, MX2, N4BP2L2, NCOA3, NLRP2, NME6, NPIPB15, NQO1, NR1D2, NR4A1, NR4A2, NR4A3, NUMA1, OAS2, OASL, ODC1, PAX9, PENK, PLOD2, PPAT, PPBP, PPIG, PPP1R3C, PRICKLE1, PRR9, PRRC2C, PSCA, PSPH, PTGIS, PTHLH, PTX3, RAB12, RAPGEF2, RARA, RBM47, RDH10, RHEX, RHOBTB3, RNPC3, RPLP2, RPS4Y1, RSAD2, RYBP, S100A7A, S100P, SACK1D, SERPINA3, SERPINB1, SERPINB11, SERPINB3, SERPINB4, SERPINB5, SET, SF3B1, SIK1, SIRAL2, SLC13A5, SLC25A36, SLC26A2, SLC26A9, SLC35D1, SLC44A1, SNCA, SNX31, SON, SOX9, SPAG9, SPESP1, SPIN1, SRP72, SRSF6, STMN2, SULT1E1, SUN1, SYNPO2L, TACC1, TAP2, TBC1D5, TCF3, TCN1, TDRD12, TF, TGIF1, TM7SF3, TMC4, TMEM80, TNC, TNFAIP3, TNMD, TRAK2, TTC14, TWIST1, UBXN7, UGCG, UPK1A, USP18, USP9Y, XAF1, ZBTB16, ZFAND2A, ZFP91, ZFY, ZG16B, ZNF254, ZNF331, ZNF397, ZNF493, ZNF506, ZNF814, ZSCAN18
Column: SupplementaryFile1.xlsx-grey-symbol

Genes (967): A2ML1, AADAC, AADACL2, ABCA12, ABHD14A, ABLIM1, ACER1, ACSL4, ADA, ADA2, ADAM12, ADAM28, ADAMDEC1, ADAMTS1, ADAMTS3, ADGRE2, ADGRF5, ADGRL4, ADH7, ADNP2, ADORA2B, ADRA2A, ADSS1, AGAP1, AHNAK2, AIM2, AKAP19, AKR1B1, AKR1B10, ALOX12B, ALOXE3, ALPK2, AMIGO2, AMPD1, ANKDD1A, ANKRD11, ANKRD22, ANKRD28, ANKRD35, ANKRD36, ANKRD44, ANXA6, ANXA9, AOC3, APLNR, APOBEC3G, APOC1, AQP9, ARFGAP3, ARG1, ARHGAP45, ARHGAP6, ARHGAP9, ARHGEF10L, ARHGEF28, ARID3A, ARL9, ARMCX3, ASNS, ASPHD2, ASPN, ASPRV1, ATF5, ATOSA, ATP10B, ATP13A4, ATP2C2, ATP6V1C2, AZGP1, BAMBI, BANK1, BASP1, BBOX1, BCL2A1, BDNF, BDP1, BEX5, BHLHE41, BICC1, BIN2, BIRC3, BLM, BMF, BMI1, BMP6, BOC, BPIFC, BSPRY, BTG2, BTK, BTN3A2, BTN3A3, C11orf96, C16orf54, C19orf33, C3, C3AR1, C5AR1, C5orf46, C6orf15, CA12, CADM1, CALCRL, CALML5, CALU, CAPNS2, CARD16, CARD8, CASP10, CASP6, CBFA2T3, CBR3, CCAR1, CCDC117, CCDC69, CCDC71L, CCDC88A, CCDC9B, CCL18, CCL3, CCL4, CCL5, CCL8, CCM2, CCN1, CCN2, CCN4, CCN5, CCND1, CCND2, CCPG1, CCR1, CCR10, CCR2, CCR7, CD163, CD180, CD19, CD1A, CD2, CD200, CD207, CD27, CD302, CD36, CD38, CD3D, CD48, CD52, CD53, CD69, CD79A, CD8A, CD93, CDC42EP3, CDH5, CDK14, CDK2AP2, CDR2, CDSN, CEACAM5, CEP15, CEP85L, CES2, CFH, CFL2, CFLAR, CGAS, CGN, CHAC1, CHAC2, CHI3L2, CHN1, CHP1, CHP2, CHRNA3, CHRNA9, CHST11, CHST15, CHST2, CKB, CLCC1, CLCN3, CLDN20, CLEC4A, CLGN, CLIP1, CLMP, CLPTM1L, CMTM2, CMTM7, CNGB1, COBL, COL12A1, COL14A1, COL15A1, COL4A1, COL4A4, COL5A2, COL6A3, COMP, CORO2A, CPA3, CPA4, CPNE5, CPQ, CR2, CREB3L2, CRELD2, CRYBG2, CSF2RB, CSF3R, CSGALNACT1, CST6, CTH, CTHRC1, CTNNBIP1, CTSH, CTSK, CTSL, CTSZ, CWH43, CXCL1, CXCL12, CXCL13, CXCL14, CXCL3, CXCL6, CXCL8, CXCR4, CYBA, CYBC1, CYFIP2, CYP24A1, CYP26B1, CYP2C18, CYP2C9, CYP3A5, CYP4F22, CYP4X1, CYSRT1, CYTH4, CYTIP, DACT2, DAPK1, DAPL1, DDIT4, DDIT4L, DEFB1, DEMA1, DENND1C, DENND2C, DENND5B, DERL1, DERL3, DHRS9, DIO2, DLC1, DLX3, DLX5, DNAAF1, DNAJA4, DNAJB11, DNAJB9, DNAJC10, DOCK8, DSC1, DSC2, DSG1, DUOXA1, DUSP14, DUSP5, DUSP6, E2F5, EBF1, EDEM1, EDEM2, EEA1, EFS, EGFL6, EHBP1, EIF2AK3, EIF2AK4, ELF5, ELMO1, ELOVL2, EMB, EML6, EMP3, ENDOD1, ENDOU, ENO2, ENPEP, ENPP2, ENPP4, ENTPD1, EOMES, EPB41L4B, EPDR1, EPHA3, EPHA4, EPHX2, EPHX3, EPPK1, EREG, ERLEC1, ERO1B, ESF1, ESR1, ESRP1, ESYT3, EVI2A, EVI2B, F13A1, FA2H, FABP4, FAM107B, FAM162B, FAM3B, FAM3D, FAM78A, FAM89A, FAT2, FAT4, FBP1, FBXO45, FCGBP, FCGR2B, FCGR2C, FCGR3A, FCGR3B, FCHSD1, FCMR, FCRL2, FCRLA, FCRLB, FDCSP, FERMT3, FETUB, FEZ1, FGL2, FICD, FKBP11, FKBP2, FLG, FLG2, FLI1, FMNL1, FMO1, FMOD, FNDC1, FNDC3A, FOXE1, FOXF1, FOXF2, FOXN1, FRZB, FSTL1, FUCA1, FUCA2, FUT8, FZD10, G2E3, GALNT15, GALNT5, GAREM1, GAS7, GBP5, GCA, GCLM, GEM, GGT6, GIMAP2, GIMAP4, GIMAP6, GIMAP8, GLDC, GLIPR1, GLRX, GLYR1, GMFG, GNE, GNG11, GNG7, GPR160, GPR171, GPR18, GPR183, GPR34, GPR65, GPSM2, GPSM3, GPX2, GPX7, GRHL2, GRHL3, GSDMC, GSPT2, GSTA3, GSTA4, GTSF1, GUCY1B1, GZMA, GZMB, GZMK, H1-2, H2BC21, HAL, HCLS1, HELLS, HGF, HID1, HLA-DPA1, HLA-DQB2, HLF, HMGCR, HOOK1, HOXB2, HS3ST6, HSD11B1, HSD17B11, HSH2D, HSP90B1, HSPA13, HSPB8, HTR3A, HYOU1, ICAM2, ICAM3, ICAM4, ID2, IFFO2, IFI27, IFNAR2, IFT27, IGDCC4, IGF1, IGF1R, IGFBP3, IGH, IGK, IGLL5, IGSF9, IKBIP, IL10RA, IL18, IL1B, IL1R2, IL24, IL2RB, IL2RG, IL36R, IL36RN, IL6, IL7R, IMPA2, INHBE, INPP4A, INSIG2, IQGAP2, IRAG1, IRAG2, IRF4, IRF8, IRX4, IRX5, ISG20, ITGA4, ITGA8, ITGAL, ITGAM, ITGB8, ITK, ITM2C, IVL, JAML, JCHAIN, KATNBL1, KBTBD8, KCNA3, KCNJ8, KCNK7, KCNN3, KDELR3, KDR, KIAA0040, KIAA1671, KISS1R, KIT, KLF12, KLF2, KLF6, KLHL18, KLHL5, KLHL6, KLRB1, KLRC1, KMO, KNTC1, KRT1, KRT10, KRT15, KRT2, KRT23, KRT3, KRT31, KRT76, KRT80, KRTCAP2, KRTDAP, KTN1, KYNU, LAMA4, LAMB4, LAMC2, LAMP3, LAMP5, LAX1, LBH, LCE1B, LCE2B, LCE3D, LCP2, LDAF1, LDB2, LGALS1, LGALSL, LILRB2, LIME1, LPGAT1, LPL, LPXN, LRIF1, LRP4, LRRN3, LURAP1L, LY6D, LY6G6C, LY9, LY96, LYN, MAB21L3, MAN1A1, MAN2A1, MANEA, MAP1B, MAP2, MAP4K1, MAPT, MAST1, MEF2B, MEF2C, MEI1, MEIS1, MEOX1, MERTK, MFHAS1, MICB, MLIP, MLKL, MME, MMP1, MMP12, MMP13, MMP3, MMP7, MN1, MNDA, MOGS, MOXD1, MPEG1, MPPED2, MRC1, MS4A1, MS4A4A, MS4A6A, MS4A7, MT1M, MTCL1, MTHFD2, MX1, MYCL, MYDGF, MYO6, MZB1, NAGLU, NAIP, NAV2, NCEH1, NCF1, NCF2, NCF4, NCKAP1L, NDRG4, NECTIN4, NEDD9, NEFL, NEFM, NEU1, NFE2L2, NGEF, NGLY1, NICOL1, NID2, NIP7, NLRC3, NLRP7, NOSTRIN, NPC2, NPR3, NRCAM, NRROS, NSG1, NUCB2, NUDT4, NUPR1, NXPE3, OAS1, OAS3, OCLN, ODAM, ODAPH, OGN, OGT, OLFML1, OLFML2B, OMD, OSBPL6, P2RX4, P2RX5, P2RY13, P2RY8, P3H2, PAPSS2, PARM1, PCDH17, PCED1B, PDE10A, PDE4A, PDE4B, PDGFD, PDGFRB, PDK1, PDZRN4, PECAM1, PFKFB3, PGGHG, PHF20, PHLDA1, PIERCE2, PIK3C2G, PIK3CG, PIM2, PIP5K1B, PIR, PKHD1L1, PKIG, PLA1A, PLA2G3, PLA2G7, PLAAT1, PLAAT3, PLAC8, PLAT, PLCL2, PLEKHA1, PLPP5, PLPP7, PLXDC1, PLXDC2, PLXNC1, PNOC, POU2F3, POU3F1, PPCDC, PPP1R14C, PPP1R16B, PPP2R3A, PRDX4, PRIMA1, PRKACB, PRKAR2B, PRKCB, PRKX, PROK2, PSD3, PSMB9, PSORS1C2, PTGS2, PTP4A3, PTPN22, PTPRF, PXDN, QPRT, RAB30, RAB39B, RABAC1, RAC2, RAET1E, RAI14, RALBP1, RALGPS2, RASEF, RASGRP3, RASSF10, RASSF2, RASSF6, RBM41, RBM6, RCAN2, RCSD1, RDH12, RFLNB, RGCC, RGMB, RGS1, RGS18, RGS2, RGS4, RHOH, RIMS3, RIPOR3, RNASE6, RNF166, RORA, RPN2, RPTN, RWDD2A, S1PR3, SAA1, SACK1A, SACK1C, SACK1G, SAMD9L, SAMSN1, SASH3, SATB2, SCAMP5, SCNN1B, SDF2L1, SEC11C, SEC14L1, SEC22B, SEC23B, SEC24A, SEC24D, SEL1L, SEL1L3, SELE, SELENOK, SELENOM, SELENOS, SELL, SELP, SELPLG, SEPTIN6, SERINC3, SERPINB7, SERPINI1, SERTAD4, SFMBT2, SFRP4, SH2D1A, SH3KBP1, SHANK3, SHISA2, SHROOM3, SIDT1, SIT1, SLA, SLAMF7, SLC12A8, SLC15A1, SLC15A2, SLC16A4, SLC16A6, SLC16A9, SLC17A9, SLC1A4, SLC27A6, SLC2A10, SLC2A11, SLC2A14, SLC2A3, SLC2A6, SLC35B1, SLC38A5, SLC39A2, SLC39A7, SLC40A1, SLC44A5, SLC47A2, SLC7A5, SLC7A7, SLFN11, SLURP1, SMAP2, SMC5, SNAP25, SNRPN, SNX10, SOAT1, SOWAHC, SOX2, SPAG17, SPAG4, SPARCL1, SPATS2, SPCS1, SPCS2, SPCS3, SPINK6, SPINK7, SPON1, SPRR2G, SREK1IP1, SRGN, SRPRA, SRPX, SSR3, SSR4, ST3GAL2, ST6GAL1, ST6GALNAC4, STAP1, STAT4, STC1, STEAP1, STK17B, STON1, STRAP, STX19, SUSD4, SVIP, SYNE1, SYNGR3, SYNPO2, TAF9B, TAPBPL, TARP, TBC1D10C, TBC1D9, TBXAS1, TCEA3, TCF4, TCIM, TDO2, TEK, TENM2, TENT5B, TENT5C, TEX10, TFEC, TFPI, TGM2, TGM5, TGM7, THBS2, THEMIS2, THOC2, TINCR, TLCD3A, TLCD4, TLR1, TLR7, TLR9, TMEM106A, TMEM140, TMEM154, TMEM156, TMEM17, TMEM184A, TMEM205, TMEM243, TMEM254, TMEM263, TMEM40, TMEM71, TMEM79, TMPRSS13, TNFAIP6, TNFRSF11B, TNFRSF17, TNFRSF19, TNFRSF1B, TNFSF13B, TNIP3, TNNT1, TNS3, TOB2, TOP1, TOP2A, TOP6BL, TOR3A, TOX, TP53AIP1, TP53INP1, TPPP3, TPST2, TRAF3IP3, TRAM1, TRAT1, TRIB1, TRIM27, TRIM4, TRIM7, TSC22D3, TSPAN11, TSPAN12, TSPAN13, TSPAN5, TSPAN8, TTC39A, TUBB2A, TXLNB, TXN, TXNDC11, TXNDC15, TXNIP, UAP1, UBE2J1, UGT2B17, UNG, USP1, UTY, VANGL2, VAV1, VAV3, VCAM1, VCAN, VIM, VIT, VMO1, VNN1, VNN2, VOPP1, VPS13C, VPS8, VSIG10L, WARS1, WASL, WDFY2, WFDC1, WFDC5, WFS1, WIPF1, WIPI1, WNK4, WNT2, WNT5B, XBP1, ZBP1, ZBTB20, ZBTB38, ZBTB43, ZC3H12D, ZDHHC11, ZDHHC13, ZKSCAN1, ZNF275, ZNF430, ZNF431, ZNF462, ZNF652, ZNF750, ZNF791, ZNRF3
Column: SupplementaryFile1.xlsx-red-symbol

Genes (76): A4GALT, ABCB6, ACAP1, ACOT11, ADGRD2, ADRA2C, APOBEC3F, ARMC5, ATAD3C, BRSK1, CARMIL3, CATSPERH, CILP, CLECL1, CSNK1E, DEGS2, DNAH9, DSPP, DUOXA2, EHD4, ENPP7, EPS8L1, FAM181B, FBXO44, FGF18, GALNT9, GARIN4, HACD1, HAMP, IFIT2, INSR, IQCC, JSRP1, KCNF1, KIF1C, LENG1, LILRA4, LTB4R2, LTK, MAG, MAPK8IP2, MAPK8IP3, MMP25, MYH14, NUDT22, OTOP2, PLEKHN1, PTAFR, PTMS, RAB2A, RBBP8NL, RBM17, RBM3, REXO1, RND1, SCT, SERINC2, SLC39A8, SNCG, SNX8, SPATA21, SSC5D, TCF15, TCOF1, TLCD3B, TMEM151B, TNFRSF13B, TPPP, TRAPPC9, TUT1, USHBP1, VPS37A, VRTN, ZNF205, ZNF385D, ZSWIM9
Column: SupplementaryFile1.xlsx-salmon-symbol

Genes (388): ABHD14B, ACAP3, ACTN4, ADGRA2, ADGRG1, AEBP1, AGTRAP, AKIRIN2, ALDH3B2, ALDH4A1, ALKBH5, ALOX15B, APH1A, APOD, APOE, AQP3, ARHGDIA, ARSA, ASCC2, ASS1, ATP6V0C, BAD, BANF1, BAP1, BBLN, BCL2L1, BCL3, BCR, BET1L, BMAL1, BOK, BOP1, BRD4, BRK1, BSG, BTBD2, C1QTNF5, C1R, C6orf136, CALR, CAPN15, CAPNS1, CARM1, CAVIN1, CBX4, CC2D1A, CCL14, CD44, CD81, CDC37, CDC42EP1, CDC42EP5, CDK16, CENPB, CENPT, CERCAM, CFL1, CHCHD10, CHMP4B, CIART, CILP2, CITED2, CKS2, CLDN7, CLEC3B, CMIP, CNOT12, CNOT3, CNPY3, COL18A1, COL3A1, COL5A1, COL5A3, COL6A1, COL6A2, COL8A2, COMT, COPE, CPLX1, CPXM1, CRABP2, CRIP1, CRIP2, CRTAP, CSNK1D, CST3, CTSB, CTSD, CYB5R3, CYP11A1, CYP2S1, DAPK3, DBP, DCAF15, DCTN1, DDA1, DDX6, DEPP1, DGKZ, DHRS11, DNM1, DNPH1, DPP7, DTX2, DUSP10, ECM1, EFHD2, EIF4G1, EME1, EMILIN1, ENG, EPB41L1, EPHA2, EPHX1, ERBB2, EVL, FAM20A, FAM20C, FAM50A, FASN, FBLN1, FBLN2, FBLN5, FBRSL1, FBXO11, FKBP10, FKBP1A, FKBP8, FLNA, FLOT1, FOSL2, FSCN1, FXYD5, FZD2, G6PD, GANAB, GAS1, GAS2L1, GNA11, GNB2, GPC1, GRINA, GRK2, GSTM4, GTPBP8, H1-10, HES4, HGS, HLA-B, HLA-C, HLA-DMA, HLA-DQB1, HLA-DRA, HLA-DRB1, HLA-E, HLA-F, HLA-G, HMG20B, HMGA1, HPCAL1, HSPG2, HTRA1, IER3IP1, IFITM1, IFITM2, IGF2, IGFBP2, IGFBP4, IGFBP5, IGFBP6, IGFBP7, ING3, INPP5A, IRF2, ITGA7, ITGB4, JUNB, JUND, KDM1B, KDM6B, KIF26A, KIFC2, KLK14, KRT19, KRT8, LAMB3, LENG8, LMO4, LMTK3, LOXL1, LRP5, LRRC41, LSM4, LSP1, LSR, LTBP3, LTBP4, LY6E, MAP1S, MAP2K2, MAP7D1, MARCKS, MARK2, MAZ, MBD1, MBD6, MDFI, MDK, MED15, MED16, METRN, METTL26, MFAP2, MFAP4, MGAT4B, MINK1, MMP28, MRPS2, MT-ND6, MTA1, MTPN, MTSS2, MUC1, MVB12A, MYL9, NBL1, NCOR2, NDFIP1, NFIC, NFKB2, NME4, NOS3, NPDC1, NR1D1, NR2F6, NUCB1, NYNRIN, OBSL1, OLFML3, OSGIN1, P4HB, PARVB, PBXIP1, PCDHGA1, PCOLCE, PDAP1, PDIA3, PDLIM4, PEA15, PEX6, PFN1, PGAP6, PGLYRP3, PHF12, PKM, PKN1, PLD3, PLEC, PLTP, PLVAP, PMEPA1, POLR2E, POMZP3, PPDPF, PPP1R15A, PPP1R9B, PPP2R1A, PRCC, PRICKLE3, PRKCD, PRKCSH, PRKD2, PRR14, PSAP, PSENEN, PTOV1, PTPN23, R3HDM4, RAB35, RAD23A, RAMP2, RANGAP1, RARG, RASGRP1, RBM14, RHOB, RHOC, RNF19B, RPL38, RRAS, RRBP1, RTKN, RYR1, SAC3D1, SBNO2, SCAMP4, SCD, SELENON, SEMA3F, SERPINF1, SERPING1, SERPINH1, SF3A2, SFRP2, SFSWAP, SH2D3C, SH3GLB2, SH3PXD2A, SH3TC1, SHC1, SIX2, SLC25A1, SLC25A11, SLC25A39, SLC29A1, SLC43A3, SLC6A8, SLC6A9, SLC7A1, SOD2, SORBS3, SOX18, SOX7, SPATA20, SPATC1L, SPI1, SPINT1, SPTAN1, SPTBN2, SRM, SSBP3, STING1, STRN4, SUPT6H, TAGLN, TAGLN2, TAPBP, TCIRG1, TFE3, TGFB1I1, THY1, TIMP3, TKT, TLE3, TLE5, TLN1, TMEM119, TMEM214, TMEM259, TNS2, TOX2, TP53, TPGS1, TPM2, TPP1, TPSAB1, TPSB2, TRAK1, TRAPPC1, TRAPPC10, TRIM28, TRIP10, TRIP6, TUBB, TUBGCP6, TYMP, UBE2M, UBE2S, UBTF, UQCRC1, VAMP2, VDAC3, VEGFB, WBP2, XAB2, YIF1B, YIPF3, YWHAE, ZBTB48, ZBTB7A, ZBTB7C, ZFHX3, ZFP36, ZFP36L2, ZNF385A, ZNF451, ZNF580, ZYX
Column: SupplementaryFile1.xlsx-tan-symbol

Paper: PMC13686852
